Source: Rummagene, which extracts columns of genes from supplementary tables. Genes are given as human symbols even where the study used another organism, and not in the table's order.

Genes (72): ACLY, ACOT7, AIF1, ANXA2, AP1B1, AP1G1, AP1M1, AP2A1, AP2A2, AP2M1, ATP5ME, ATP5PD, ATP5PF, BAG3, C6orf58, CALM3, CALR, CBR1, CD44, CD81, CRYM, CSN2, DCPH1, DKK3, DLG3, DLG4, DNM1L, EDF1, EEF1G, EPHA4, EXOG, FMN2, FSCN1, GFAP, GSK3B, GSX1, H1-0, H2AX, H2AZ2, IST1, KIF5C, LMNA, MGLL, MRS2, NOL3, OLA1, PACS1, PAFAH1B1, PCBP2, PGAM2, PLCB1, PPIA, PPME1, PRDX6, PRG4, PTK2B, RAB3A, RAN, RELCH, S100A6, SAFB, SCRN1, SYN1, SYNJ1, TBCB, TPP2, TRIM2, TXNRD1, UBA1, UBE2M, UQCRB, UQCRH
Column: BPA-34-e13235-s003.xlsx-b_DEPs_pv0_01_FC_1_8_0_55-Protein_Name

Genes (137): ACAN, ACLY, ACOT7, ACTR2, AHNAK, AIF1, ANXA2, AP1B1, AP1G1, AP1M1, AP2A1, AP2A2, AP2M1, ARHGDIA, ARPC1A, ATP2B1, ATP5ME, ATP5PD, ATP5PF, ATP6V1H, BAG3, CADPS, CALM3, CALR, CAPNS1, CAPS, CBR1, CD44, CD81, CNRIP1, CNTNAP2, COPS2, CORO1A, CORO1C, CRAT, CRMP1, CRYM, CYFIP1, CYFIP2, DCPH1, DKK3, DLG3, DLG4, DNM1L, DPYSL4, DPYSL5, EDF1, EEF1A2, EEF1G, ENOPH1, EPB41L3, EPHA4, EXOG, EZR, FARSB, FBXL16, FGA, FMN2, FSCN1, FTL, GARS1, GCLC, GDA, GFAP, GLRX, GNG12, GPI, GSK3B, H1-0, H2AX, H2AZ2, H2BC14, H4C1, HP, HSP90AA1, HSP90AB1, HSP90B1, HSPA4L, IST1, KIF5C, LGALS1, LMNA, MGLL, MYL12A, NIPSNAP2, NOL3, OLA1, OXCT1, PACS1, PAFAH1B1, PCBD1, PCBP2, PDCD6IP, PFN2, PGAM2, PGM2L1, PHYHIPL, PLCB1, PLXNA4, PPIA, PPME1, PPP1R1B, PRDX6, PREP, PRKACA, PTK2B, RAB3A, RAN, RASAL1, RELCH, RNASET2, RPLP2, RPS25, S100A13, S100A6, SAFB, SCCPDH, SCRN1, SORBS1, SRI, SYN1, SYNJ1, SYNM, TAGLN2, TBC1D24, TBCB, TPP2, TRIM2, TXNRD1, UBA1, UBE2M, UQCRB, UQCRH, USP14, VARS1, VIM, YARS1
Column: BPA-34-e13235-s003.xlsx-b_DEPs_pv0_01_FC_1_8_0_55-Gene_ID

Genes (136): ACAN, ACLY, ACOT7, ACTR2, AHNAK, AIF1, ANXA2, AP1B1, AP1G1, AP1M1, AP2A1, AP2A2, AP2M1, ARHGDIA, ARPC1A, ATP2B1, ATP5ME, ATP5PD, ATP5PF, ATP6V1H, BAG3, CADPS, CALM3, CALR, CAPNS1, CAPS, CBR1, CD44, CD81, CNRIP1, CNTNAP2, COPS2, CORO1A, CORO1C, CRAT, CRMP1, CRYM, CYFIP1, CYFIP2, DCPH1, DKK3, DLG3, DLG4, DNM1L, DPYSL4, DPYSL5, EDF1, EEF1A2, EEF1G, ENOPH1, EPB41L3, EPHA4, EXOG, EZR, FARSB, FBXL16, FGA, FMN2, FSCN1, FTL, GDA, GFAP, GLRX, GNG12, GPI, GSK3B, GSX1, H1-0, H2AX, H2AZ2, H2BC14, H4C1, HP, HSP90AA1, HSP90AB1, HSP90B1, HSPA4L, IST1, KIF5C, LGALS1, LMNA, MGLL, MYL12A, NIPSNAP2, NOL3, OLA1, OXCT1, PACS1, PAFAH1B1, PCBD1, PCBP2, PDCD6IP, PFN2, PGAM2, PGM2L1, PHYHIPL, PLCB1, PLXNA4, PPIA, PPME1, PPP1R1B, PRDX6, PREP, PRKACA, PTK2B, RAB3A, RAN, RASAL1, RELCH, RNASET2, RPLP2, RPS25, S100A13, S100A6, SAFB, SCCPDH, SCRN1, SORBS1, SRI, SYN1, SYNJ1, SYNM, TAGLN2, TBC1D24, TBCB, TPP2, TRIM2, TXNRD1, UBA1, UBE2M, UQCRB, UQCRH, USP14, VARS1, VIM, YARS1
Column: BPA-34-e13235-s003.xlsx-d_SYNGO_matching_genes-your_genelist_input

Genes (37): ACAN, ACTR2, AP1G1, AP2M1, ARHGDIA, ATP2B1, ATP6V1H, CADPS, CNTNAP2, CORO1A, CYFIP1, CYFIP2, DLG3, DLG4, DNM1L, EEF1A2, EPHA4, EZR, FGA, GSK3B, HSP90AA1, KIF5C, PAFAH1B1, PCBP2, PFN2, PLCB1, PLXNA4, PPP1R1B, PRKACA, PTK2B, RAB3A, RPLP2, RPS25, SCRN1, SYN1, SYNJ1, TBC1D24
Column: BPA-34-e13235-s003.xlsx-d_SYNGO_matching_genes-gene_hgnc_id; BPA-34-e13235-s003.xlsx-d_SYNGO_matching_genes-gene_symbol; BPA-34-e13235-s003.xlsx-f_SYNGO_annotations-gene_hgnc_id; BPA-34-e13235-s003.xlsx-f_SYNGO_annotations-gene_symbol

Genes (38): ACAN, ACTR2, AP1G1, AP2M1, ARHGDIA, ATP2B1, ATP6V1H, CADPS, CAPS, CNTNAP2, CORO1A, CYFIP1, CYFIP2, DLG3, DLG4, DNM1L, EEF1A2, EPHA4, EZR, FGA, GSK3B, HSP90AA1, KIF5C, PAFAH1B1, PCBP2, PFN2, PLCB1, PLXNA4, PPP1R1B, PRKACA, PTK2B, RAB3A, RPLP2, RPS25, SCRN1, SYN1, SYNJ1, TBC1D24
Column: BPA-34-e13235-s003.xlsx-f_SYNGO_annotations-your_genelist_input

Paper: PMC11189773
